Paper: PMC12238561 (part 17 of 17)
Source: Rummagene, which extracts columns of genes from supplementary tables. Genes are given as human symbols even where the study used another organism, and not in the table's order.

Column: 42003_2025_8460_MOESM2_ESM.xlsx-IDs_S33_SFD_C2_24h-Unnamed_5
Genes (1275): AARS1, ABAT, ABCC3, ABCD3, ABHD11, ABI1, ACAA1, ACAA2, ACADM, ACADS, ACADSB, ACADVL, ACAT1, ACAT2, ACBD3, ACBD5, ACIN1, ACLY, ACO1, ACO2, ACOT11, ACOX1, ACP1, ACSL1, ACSL3, ACSL5, ACSS2, ACTA1, ACTB, ACTN1, ACTN4, ACTR1B, ACTR2, ACTR3, ACY1, ACY3, ADA, ADAM10, ADD1, ADH1C, ADH5, AFDN, AFG3L2, AGFG1, AGPS, AGR2, AGR3, AHCY, AHCYL2, AHNAK, AHSA1, AIFM1, AIMP1, AK1, AK2, AK3, AK4, AKR1A1, AKR1B10, AKR1C3, AKR7A2, AKR7A3, ALB, ALDH18A1, ALDH1A1, ALDH1B1, ALDH2, ALDH3A1, ALDH3A2, ALDH6A1, ALDH7A1, ALDH9A1, ALDOA, ALDOB, ALDOC, ALYREF, AMY1B, ANP32A, ANP32B, ANPEP, ANXA1, ANXA10, ANXA11, ANXA13, ANXA2, ANXA3, ANXA4, ANXA5, AP1B1, AP1G1, AP2A1, AP2M1, AP3B1, APEH, APEX1, APMAP, APOA4, APRT, ARCN1, ARF3, ARF4, ARF5, ARFGAP2, ARFGAP3, ARFIP1, ARHGAP17, ARHGAP18, ARHGDIA, ARL8B, ARPC1B, ARPC2, ARPC3, ARPC4, ARPC5, ARRB1, ASL, ASPH, ASS1, ATAD3A, ATIC, ATL3, ATOX1, ATP13A1, ATP1A1, ATP1B1, ATP2A2, ATP5F1A, ATP5F1B, ATP5F1C, ATP5F1D, ATP5PB, ATP5PD, ATP5PF, ATP5PO, ATP6V1A, ATP6V1B2, ATP6V1C1, ATP6V1E1, BAIAP2L1, BAX, BCAP31, BCAS1, BDH1, BLVRB, BOLA2B, BPNT1, BRI3BP, BROX, BSG, BUB3, BZW1, C1orf116, CA2, CAB39, CACYBP, CAD, CALM1, CALML4, CALR, CAMK2D, CAND1, CANX, CAP1, CAPG, CAPN1, CAPN2, CAPNS1, CAPRIN1, CAPZA1, CAPZB, CARMIL1, CARS1, CASK, CASP1, CASP3, CASP6, CAST, CAT, CBR1, CBR3, CBX3, CC2D1A, CCAR1, CCDC51, CCT2, CCT3, CCT4, CCT5, CCT6A, CCT7, CCT8, CD2AP, CD47, CD59, CDC37, CDC42, CDH1, CDH17, CDHR2, CDK1, CDK5RAP3, CDKN2AIP, CDV3, CELA3B, CES2, CFL1, CGN, CHCHD3, CHGA, CHMP4B, CIAPIN1, CISD1, CKAP4, CKMT1B, CLCA1, CLDN3, CLIC1, CLINT1, CLIP1, CLPB, CLPP, CLTA, CLTB, CLTC, CMBL, CMPK1, CNDP2, CNN2, CNN3, CNOT12, CNPY2, COL17A1, COMT, COPA, COPB1, COPB2, COPG1, COPS4, COPS5, CORO1B, CORO1C, COTL1, COX4I1, COX5A, COX5B, COX6C, COXFA4L3, CPNE1, CPNE3, CPPED1, CPS1, CPT1A, CPT2, CRYL1, CRYZ, CS, CSDE1, CSE1L, CSK, CSNK2A1, CSRP1, CSTB, CTNNA1, CTNNB1, CTNND1, CTSA, CTSB, CTSD, CTSE, CTSS, CTSZ, CTTN, CTTNBP2NL, CYB5A, CYB5B, CYB5R3, CYBRD1, CYC1, CYCS, CYFIP2, CYP2S1, CYP4F12, CYP51A1, DAD1, DARS1, DARS2, DBI, DBNL, DCTN1, DCTN2, DDAH1, DDAH2, DDB1, DDOST, DDX1, DDX17, DDX39B, DDX3X, DDX46, DDX5, DECR1, DEK, DENND4C, DHCR7, DHRS4, DHRS7, DHX15, DHX9, DKC1, DLAT, DLD, DLG1, DLST, DLX6, DMBT1, DNAJA2, DNAJB1, DNAJC8, DNM1, DNM1L, DNM2, DPM3, DPP3, DPP4, DPYSL2, DPYSL5, DSG2, DSP, DSTN, DYNC1H1, DYNC1I2, DYNC1LI1, DYNLL1, DYNLRB1, ECH1, ECHS1, ECPAS, EEF1A1, EEF1B2, EEF1D, EEF1G, EEF2, EFHD2, EFTUD2, EHD4, EHHADH, EIF1AX, EIF2A, EIF2S1, EIF2S3, EIF3A, EIF3B, EIF3CL, EIF3E, EIF3F, EIF3I, EIF3J, EIF3L, EIF4A1, EIF4A2, EIF4A3, EIF4B, EIF4G1, EIF5A, EIF5B, EIF6, ELAVL1, ELOB, ELOC, EMC1, EML4, ENO1, ENOPH1, EPB41, EPB41L2, EPCAM, EPHX1, EPPK1, EPRS1, EPS8, EPS8L2, EPS8L3, ERAP1, ERGIC1, ERH, ERLIN2, ERMP1, ERO1A, ERP29, ERP44, ESD, ESYT2, ETFA, ETFB, ETFDH, ETHE1, EWSR1, EZR, F11R, FABP1, FABP2, FABP5, FADS2, FAHD2A, FAM114A1, FAM120A, FAM3B, FAM3C, FARSA, FARSB, FASN, FBL, FBLIM1, FBP1, FCGBP, FDFT1, FDPS, FDX1, FDXR, FER1L6, FH, FHL2, FKBP4, FKBP9, FLII, FLNA, FLNB, FUBP1, FUBP3, FUCA2, FXR1, G3BP1, G6PD, GALE, GALNT1, GANAB, GAPDH, GARS1, GART, GATM, GBE1, GC, GCLC, GCN1, GDI2, GDPD3, GET3, GFPT1, GGCT, GGT1, GHITM, GIPC2, GLB1, GLG1, GLO1, GLOD4, GLS, GLUD1, GMDS, GMFB, GMPPB, GNA11, GNAI3, GNAS, GNB1, GOLGB1, GOLM1, GOT1, GOT2, GPA33, GPD1L, GPD2, GPI, GPX4, GRB2, GRHPR, GRN, GRPEL1, GSN, GSPT2, GSR, GSS, GSTA1, GSTK1, GSTM3, GSTM4, GSTO1, GSTP1, H1-4, H1-5, H2AZ1, H2BC11, H2BC12, H3C12, H4C16, HADH, HADHA, HADHB, HARS1, HDGF, HDHD3, HDLBP, HEBP1, HEBP2, HEXA, HEXB, HIBADH, HID1, HINT1, HIP1R, HK2, HKDC1, HLA-B, HLA-C, HLA-DRB1, HLA-G, HMBS, HMGA1, HMGB1, HMGB2, HMGCS1, HMOX1, HNRNPA1L2, HNRNPA2B1, HNRNPA3, HNRNPC, HNRNPD, HNRNPDL, HNRNPF, HNRNPH1, HNRNPH3, HNRNPK, HNRNPL, HNRNPM, HNRNPR, HNRNPU, HNRNPUL1, HNRNPUL2, HP1BP3, HPCAL1, HPGD, HPRT1, HSD17B10, HSD17B11, HSD17B12, HSD17B2, HSD17B4, HSD17B8, HSDL2, HSP90AA1, HSP90AB1, HSP90B1, HSPA1A, HSPA4, HSPA5, HSPA8, HSPA9, HSPB1, HSPD1, HSPE1, HSPH1, HTATIP2, HUWE1, HYOU1, IARS1, IARS2, IDH1, IDH2, IDH3A, IDH3B, IDI1, IGF2BP2, IGF2R, ILF2, ILF3, IMMT, IMPA1, IMPDH2, INF2, IPO5, IPO7, IQGAP1, IQGAP2, IST1, ITGA2, ITGA6, ITGB1, ITGB4, ITPR3, IVD, JPT2, JUP, KARS1, KATNAL2, KHSRP, KIF5B, KLC4, KPNB1, KRT1, KRT10, KRT14, KRT18, KRT19, KRT2, KRT20, KRT5, KRT6B, KRT7, KRT8, KRT9, KTN1, LAD1, LAP3, LARS1, LASP1, LDHA, LDHB, LETM1, LGALS3, LGALS3BP, LGALS4, LIMA1, LLGL2, LMAN1, LMAN2, LMNA, LMNB1, LMNB2, LMO7, LONP1, LPP, LRBA, LRPAP1, LRPPRC, LRRC47, LRRC59, LRRCC1, LRRFIP1, LSM6, LSR, LSS, LTA4H, LUC7L2, LYPLA2, LYZ, MACROH2A1, MANF, MAOA, MAOB, MAP2K3, MAP4, MAP7, MAPK1, MAPRE1, MAPRE2, MARCKS, MARCKSL1, MARK2, MARS1, MAT2A, MAT2B, MATR3, MAVS, MCM3, MCM6, MCU, MDH1, MDH2, MESD, MGAM2, MIF, MISP, MIX23, MLEC, MME, MMUT, MPST, MRPL23, MRPS22, MRTO4, MT-CO2, MTAP, MTCH2, MTHFD1, MTTP, MUC13, MUC2, MUC6, MVD, MVP, MYDGF, MYH14, MYH9, MYL12B, MYL6, MYO15B, MYO18A, MYO1A, MYO1B, MYO1D, MYO1E, MYO6, MYO7B, MYOF, NADSYN1, NAGK, NAMPT, NANS, NAP1L4, NAPRT, NARS1, NASP, NCEH1, NCKAP1, NCLN, NDRG1, NDUFA10, NDUFA2, NDUFA5, NDUFA7, NDUFA9, NDUFS1, NDUFS2, NDUFS3, NDUFS5, NDUFS6, NDUFV1, NHERF1, NIBAN2, NIPSNAP1, NIT2, NME1, NNT, NOG, NOMO3, NONO, NOP2, NOP56, NPC2, NPEPPS, NPM1, NQO1, NQO2, NSDHL, NSF, NSFL1C, NSUN2, NUCB1, NUCB2, NUCLEOLIN, NUDC, NUDT5, NUMA1, OAT, OCIAD1, OCIAD2, OCLN, OGDH, OLFM4, OPA1, OSBP, OTC, OTUB1, OXCT1, P4HA1, P4HB, PA2G4, PABPC1, PABPN1, PAFAH1B1, PAICS, PAIP1, PAK2, PALLD, PARK7, PARP1, PARP4, PAXX, PBDC1, PBLD, PCBP1, PCBP2, PCCA, PCK1, PCK2, PCLO, PCMT1, PCNA, PCNP, PCNX2, PCYOX1, PDAP1, PDCD10, PDCD4, PDCD6IP, PDHB, PDIA3, PDIA4, PDIA6, PDLIM1, PDLIM5, PDXDC1, PEBP1, PEPD, PEX11B, PFDN2, PFKFB2, PFKL, PFKP, PFN1, PGAM1, PGAM5, PGD, PGK1, PGLS, PGM1, PGM3, PGRMC1, PGRMC2, PHB1, PHB2, PHGDH, PIGR, PITRM1, PKIB, PKM, PKP2, PKP3, PLCB3, PLEC, PLIN3, PLPBP, PLS1, PLS3, PLXNB2, PML, PMM2, PMPCB, PNLIP, PNP, PNPO, PON2, POR, PPA1, PPA2, PPCS, PPIA, PPIB, PPIC, PPL, PPM1A, PPM1G, PPP1CB, PPP1R2, PPP1R7, PPP2R1A, PPP2R2A, PRDX1, PRDX2, PRDX3, PRDX4, PRDX5, PRDX6, PREP, PRKAA1, PRKCD, PRKCSH, PRKDC, PRMT1, PRPF8, PRPS1, PRPSAP2, PRXL2A, PSAP, PSAT1, PSMA1, PSMA3, PSMA4, PSMA5, PSMA6, PSMA7, PSMB1, PSMB4, PSMB5, PSMB6, PSMB7, PSMB8, PSMC1, PSMC2, PSMC3, PSMC4, PSMC5, PSMC6, PSMD1, PSMD11, PSMD12, PSMD13, PSMD14, PSMD2, PSMD3, PSMD4, PSMD5, PSMD6, PSMD8, PSME1, PSME2, PTBP1, PTER, PTGES2, PTGES3, PTGR1, PTPRF, PYCR1, PYGB, QARS1, QDPR, QSOX1, RAB11B, RAB14, RAB18, RAB1A, RAB2A, RAB3GAP2, RAB6A, RAB7A, RAC1, RACK1, RAD23B, RALY, RAN, RANBP2, RANGAP1, RAP1GDS1, RARS1, RBBP4, RBM14, RBM4, RBM47, RBM8A, RBMX, RBP2, RCC1, RCC2, RCN1, RDH11, REEP5, REEP6, REG4, RETSAT, RHOC, RHOF, RIDA, RNASE1, RNH1, RNPEP, ROCK2, RPL10, RPL10A, RPL11, RPL13, RPL13A, RPL14, RPL15, RPL17, RPL18, RPL19, RPL22, RPL23A, RPL24, RPL26, RPL27, RPL27A, RPL28, RPL3, RPL30, RPL31, RPL35A, RPL36, RPL36AL, RPL38, RPL4, RPL5, RPL6, RPL7, RPL7A, RPL8, RPLP0, RPLP2, RPN1, RPN2, RPS11, RPS12, RPS13, RPS14, RPS15A, RPS16, RPS17, RPS18, RPS19, RPS2, RPS20, RPS21, RPS24, RPS25, RPS27A, RPS27L, RPS28, RPS3, RPS3A, RPS4X, RPS5, RPS6, RPS6KA1, RPS8, RPS9, RPSA2, RRAS2, RRBP1, RTCB, RTN4, RTRAF, RUVBL1, S100A10, S100A11, S100A4, S100A6, SAFB, SAP130, SAR1B, SARNP, SARS1, SBDS, SCAMP2, SCARB2, SCD, SCFD1, SCP2, SCRN1, SDCBP2, SDHA, SDHB, SEC11A, SEC16A, SEC22B, SEC23A, SEC23IP, SEC24A, SEC24C, SEC24D, SEC31A, SEC61A1, SEPTIN11, SEPTIN2, SEPTIN7, SERBP1, SERPINB1, SERPINB5, SERPINB6, SERPINB9, SERPINH1, SET, SF3A1, SF3A3, SF3B1, SF3B2, SF3B3, SFN, SFPQ, SFXN1, SH3BGRL3, SH3GL1, SH3GLB2, SHMT1, SHMT2, SI, SKP1, SLC12A2, SLC16A1, SLC25A13, SLC25A24, SLC25A3, SLC25A5, SLC2A1, SLC4A4, SLC5A1, SLC67A1, SLC6A8, SLK, SMC1A, SMIM24, SNAP23, SND1, SNRNP200, SNRPB2, SNRPD2, SNRPD3, SNU13, SNX1, SNX12, SNX2, SNX5, SNX6, SOD1, SORD, SPCS2, SPR, SPTAN1, SPTBN1, SPTLC2, SQOR, SRI, SRP68, SRP72, SRPRB, SRRM2, SRRT, SRSF1, SRSF2, SRSF3, SRSF6, SRSF7, SSB, SSBP1, SSRP1, ST13, STAT6, STAU1, STIP1, STK24, STK39, STMN1, STOML2, STT3A, STX7, STXBP2, STXBP3, SUCLA2, SUCLG1, SUCLG2, SULT1A1, SUPT16H, SURF4, SYAP1, SYNCRIP, SYNGR2, TACSTD2, TAGLN2, TALDO1, TARS1, TBCA, TCEA1, TCP1, TECR, TES, TF, TFAM, TFF2, TFF3, TFRC, THAP5, THRAP3, TIMM44, TJP1, TJP2, TKFC, TKT, TLN1, TM9SF2, TM9SF3, TMED10, TMED9, TMOD3, TMPO, TMX1, TOM1, TOM1L1, TOMM5, TOMM70, TOP1, TOR1AIP1, TP53I11, TP53I3, TPD52L2, TPI1, TPM1, TPM3, TPM4, TPP2, TPR, TPT1, TRA2B, TRAP1, TRIM25, TRIM28, TSC22D1, TSG101, TST, TTC38, TTLL12, TTN, TUBA1B, TUBA4A, TUBB, TUBB4B, TUFM, TWF1, TWF2, TXN, TXNDC17, TXNDC5, TXNL1, TXNRD1, UBA1, UBA6, UBE2M, UBE2V2, UFL1, UGDH, UGGT1, UGP2, UGT1A10, UGT2A3, UGT2B17, UMPS, UQCRB, UQCRC1, UQCRC2, UQCRFS1, USO1, USP14, USP15, USP5, USP7, USP9Y, VAMP3, VAMP8, VAPA, VARS1, VASP, VAT1, VCL, VCP, VDAC1, VDAC2, VDAC3, VIL1, VILL, VNN1, VPS26A, VPS29, VPS35, VPS37B, VPS4B, VSNL1, VTA1, WASHC2A, WASL, WDR1, WWC1, XPNPEP1, XRCC5, XRCC6, YARS1, YBX1, YKT6, YWHAB, YWHAE, YWHAG, YWHAH, YWHAQ, YWHAZ, ZC3HAV1, ZG16, ZYX, ZZEF1
